Source: Rummagene, which extracts columns of genes from supplementary tables. Genes are given as human symbols even where the study used another organism, and not in the table's order.

Genes (316): GTF2I HSP90B1 COL3A1 PKP1 KPLCE MCCC1 PSMC2 PRDX2 PRPF3 TP53 IMPDH2 RBM17 TUBA3E LMNB1 NPM1 HSP90AA1 PKM TTC4 RUVBL1 XRCC6 PPP2R1A RBM39 RACK1 PPP2R2A JUP RPL8 POU5F1 RPN1 STUB1 RNH1 ENO1 CAP1 IGF2BP3 DHCR24 RO60 ALDH1B1 PC CCT3 PSMC3 PGD PCCA CDC37 EARS2 PSMD12 GGCT MTA2 EEF1G TGM3 GRSF1 BZW1 FARSA CAT RPS3 CPVL PGK1 ADRM1 HSPA5 PSMC6 CCT8 PCCB PIGR API5 GPI TUFM BDP1 UMOD LDHA EEF2 IGF2BP1 CTC1 ACTL8 PAICS DOC2B SCGB2A2 DLST CST6 EIF3F SUGT1 SMYD3 NONO SPTLC1 PSMC1 DTL PSMC5 TUBB4B PPP5C PDIA6 HSP90AB1 ZNF140 DLD FKBP5 ASS1 CTSD COL1A2 OLA1 UQCRC2 LMNB2 PSMD7 FARSB SMARCD2 CNP ARMC6 AHCY NSUN5 WDR1 PDCD2 USP39 TUBB2A G3BP1 CCT7 EIF3L DNAJA2 SUCLG2 ACACA ARAF HNRNPL TGM1 FKBP4 HRNR PSMC4 PGM3 TXNDC5 TRIP13 DPYSL2 RPS14 CALD1 CDSN PXMP4 PRPF19 HSPD1 UQCRC1 RPL28 ALDH7A1 TXN P4HB DLAT DDX5 ACTL6A HNRNPM STIP1 EIF2S2 ALDOA HLA-B S100A11 FABP5 TUBB3 GNL3 HNRNPAB EIF4G2 FLII HMGCS1 MRPS27 ALB YARS1 SQSTM1 UGDH CCT2 FLG2 DNAJA1 ABTB2 PSMD3 NUCLEOLIN PDIA3 EIF3H DNAJC7 SLC1A5 PCBP2 TUBA4A TRAP1 HNRNPH1 SF3A2 PHGDH CCDC17 KPNA2 SERBP1 CASP14 SRCIN1 FAM91A1 ATAD3A HSPA9 TTN CS RPL4 PIP PRMT5 CACNA1S DARS1 RPL6 TCP1 RUVBL2 AZGP1 HGH1 TKT S100A14 H4C16 TFG RPS8 DNAAF1 MBNL1 FH S100A6 EIF4A1 RBMX GDI2 SSB NUDC TSG101 HNRNPC ATXN10 VIM ERBIN PSMD11 FUS COL1A1 EWSR1 INTS11 DNAJB11 SHMT2 IGF2BP2 ARCN1 SDHA U2SURP ATP5F1B RPS18 RPS2 TUBB6 HNRNPK FDPS USP14 TUBB2B YBX1 DCD OXSR1 LMNA CCT5 PCBP1 PMS2 ATP5F1A NUP85 S100A3 BCAT1 RPL35 GSN ASH1L HSPA8 RPSA EIF3G ARG1 AP2M1 TRIM28 TBL2 FSCN1 FKBP8 LPCAT1 POLDIP3 SMARCB1 TUBB HBA2 RPS4X GLUD1 PLK1 CLUL1 PUF60 RARS1 ETF1 CALR HADHB GAPDH PMPCB FDFT1 DSP FIP1L1 PDE10A YBX3 LYZ LTF MEF2C RPN2 STOML2 EIF4A3 RPL15 SMU1 KPRP PMPCA RALY MCCC2 CCT6A DKC1 CCDC117 RPL3 CCT4 PURA ATIC NCAPH UMPS CSTA DSG1 PSMD13 EIF3E RPS3A AHSA1 HNRNPF ALDH1L2 HNRNPD AHSG AIFM1 G6PD FAR1 LTA4H SEPTIN11 GMPS SEPTIN7 EDRF1 ANXA2 CYP51A1 TARDBP
Column: mmc2.xlsx-Sheet1-Genes

Paper: PMC12398796
